Paper: PMC3159580
Gene lists read by software from the paper's tables and supplementary files (Rummagene). Names were converted to human gene symbols, whatever the organism studied; row order is not kept.

Column: v1.xml-Table_1-Notch_pathway_protein
Genes (6): DLL4, DLL3, JAG1, DNER, JAG2, DLL1
